Paper: PMC9124820
Source: Rummagene, which extracts columns of genes from supplementary tables. Genes are given as human symbols even where the study used another organism, and not in the table's order.

Column: PRP2-10-e00958.nxml--Parent_metabolite
Caption: and formation of the metabolite product nFFA (pmol) at 1 μM were observed with rCYP**2**  Reduction of FFA demethylation CYP450 enzymes in human liver microsomesInhibitorCYP2D6 bCYP2B6CYP1A2CYP2C9CYP2C19CYP3A4/5KetoconazoleCYP2A6CYP2C8CYP2E1
Genes (5): C2, C5, C3, C6, C4A

Column: PRP2-10-e00958.nxml--CYP450_enzyme
Genes (8): CYP1A2, CYP2A6, CYP2C19, CYP2D6, CYP2C9, CYP2C8, CYP2B6, CYP2E1
